Paper: PMC12652661
Gene lists read by software from the paper's tables and supplementary files (Rummagene). Names were converted to human gene symbols, whatever the organism studied; row order is not kept.

Column: ijms-26-10934.nxml-Table_2-BIOM
Genes (6): BMP2, CXCL8, IL6, MMP1, RUNX2, TLR4
